Gene lists read by software from the paper's tables and supplementary files (Rummagene). Names were converted to human gene symbols, whatever the organism studied; row order is not kept.

Genes (8): GPANK1, PRB3, CLIC1, C6orf47, BAG6, WHR1, PPT2, MSH5
Column: DataSheet1.docx-0-Group
Caption: Click here for additional data file

Paper: PMC9213789
